Source: Rummagene, which extracts columns of genes from supplementary tables. Genes are given as human symbols even where the study used another organism, and not in the table's order.

Genes (6): ORC1, ORC2, ORC5, ORC6, ORC4, ORC3
Column: jcav11p1869.nxml--Gene
Caption: Studies about ORC isoforms in multiple cancers are shown in Figure **1**  Analysis of ORC isoform expressions in HCC and NRORC1ORC2ORC3ORC4ORC5ORC6

Paper: PMC7052853
